Paper: PMC13750016
Gene lists read by software from the paper's tables and supplementary files (Rummagene). Names were converted to human gene symbols, whatever the organism studied; row order is not kept.

Column: 12951_2026_4915_MOESM1_ESM.xlsx-Protein_quantitation-Gene_Name
Genes (772): A1BG, A2M, ABI3BP, ABRACL, ACAN, ACHE, ACO1, ACSL1, ACTA1, ACTA2, ACTB, ACTN1, ACTN2, ADAM10, ADAMTS13, ADGRF5, ADGRG6, ADH1A, ADH1B, ADH4, ADIPOQ, ADSS2, AFM, AGR2, AGT, AHSG, ALB, ALDH16A1, ALDH9A1, ALDOA, AMBP, ANGPTL3, ANGPTL6, ANPEP, ANTXR1, ANTXR2, ANXA1, ANXA11, ANXA3, ANXA4, ANXA5, ANXA6, ANXA7, AOC3, APCS, APMAP, APOA1, APOA2, APOA4, APOA5, APOB, APOC1, APOC2, APOC3, APOC4, APOD, APOE, APOF, APOH, APOL1, APOM, APP, ARF3, ARG1, ARL6IP5, ARPC2, ARSL, ASPN, ATP1A1, ATP2A1, ATP2A2, ATP5F1A, ATP5F1B, ATP6V0A1, ATP6V0D1, ATRN, AZGP1, B2M, B3GNT2, BASP1, BCHE, BLMH, BMP1, BPIFB1, BROX, BSG, BTD, BTN1A1, C1QA, C1QB, C1QC, C1QTNF3, C1R, C1RL, C1S, C1orf56, C2, C3, C4A, C4BPA, C4BPB, C4B_2, C5, C6, C7, C8A, C8B, C8G, C9, CA1, CA11, CA6, CACNA2D1, CALM1, CALML3, CALML5, CALR, CAMP, CANX, CAP1, CAPN1, CAPNS1, CASP14, CAT, CCDC126, CCT2, CCT7, CD109, CD14, CD151, CD248, CD34, CD36, CD44, CD53, CD55, CD59, CD5L, CD63, CD81, CD82, CD9, CD99, CDA, CDC42BPB, CDH13, CDH5, CDHR2, CDSN, CEMIP, CES1, CETP, CFB, CFD, CFH, CFHR1, CFHR2, CFHR4, CFHR5, CFI, CFL1, CFP, CHL1, CKB, CKM, CLCA1, CLEC3B, CLTC, CLU, CNDP1, CNPY3, COG4, COL12A1, COL18A1, COL1A1, COL1A2, COL6A1, COL6A2, COL6A3, COLEC10, COLEC11, COMP, CORO1A, CP, CPB2, CPN1, CPN2, CPNE1, CPNE3, CPQ, CRISP3, CRP, CRTAC1, CSTA, CTSB, CTSC, CTSD, CTSG, CTSH, CXXC1, CYB5A, CYP2C9, CYP2D7, DBH, DCD, DCXR, DDX17, DEFA3, DERA, DKC1, DLC1, DPP4, DPT, DSC1, DSG1, DSP, DYSF, ECM1, EEF1A1, EEF2, EFEMP1, EHD1, ELANE, ELAVL1, ENO1, EPHX1, EPX, F10, F11, F11R, F12, F13A1, F13B, F2, F5, F7, F9, FABP1, FABP5, FAM151A, FAP, FAT1, FAT4, FAU, FBLN1, FCER1G, FCGBP, FCGR3A, FCN1, FCN2, FCN3, FERMT3, FETUB, FGA, FGB, FGFBP2, FGG, FGL1, FHL1, FLG2, FLNA, FLOT1, FLOT2, FN1, FOLH1, FOLR2, FSCN1, FSTL1, FTH1, G6PD, GABARAPL2, GALC, GANAB, GAPDH, GAPDHS, GC, GCA, GGCT, GGH, GGT1, GLIPR2, GMDS, GNAI2, GNB1, GNB2, GP1BA, GP1BB, GP5, GP9, GPLD1, GPX3, GRN, GSN, GSTA1, GSTP1, GYS1, H1-0, H1-1, H1-10, H1-2, H1-3, H1-4, H1-5, H2AC8, H2AZ1, H2BC11, H2BC12, H3-7, H4C16, HABP2, HBA2, HBB, HBD, HBE1, HBG1, HBG2, HEG1, HGFAC, HLA-A, HLA-B, HLA-C, HLA-DRA, HNRNPA1, HNRNPA2B1, HNRNPC, HNRNPH1, HNRNPK, HNRNPU, HP, HP1BP3, HPR, HPSE, HPX, HRG, HRNR, HSD11B1, HSD17B8, HSP90AA1, HSP90AB1, HSP90B1, HSPA1A, HSPA5, HSPA8, HSPB1, HSPE1, HSPG2, HYOU1, ICAM3, IDH1, IFITM1, IGF2, IGF2R, IGFALS, IGFBP2, IGFBP3, IGFBP4, IGLL1, IGLL5, IHH, IL1RAP, ILK, INHBC, INHBE, IQGAP1, IRAK4, ITGA11, ITGA2, ITGA2B, ITGA6, ITGAM, ITGB1, ITGB2, ITGB3, ITIH1, ITIH2, ITIH3, ITIH4, ITIH5, ITLN1, JCHAIN, JUP, KLK13, KLKB1, KNG1, KPRP, KRT1, KRT10, KRT13, KRT14, KRT16, KRT17, KRT18, KRT19, KRT2, KRT3, KRT4, KRT5, KRT6A, KRT6B, KRT6C, KRT7, KRT75, KRT77, KRT78, KRT8, KRT80, KRT9, LAMA2, LAMB1, LAMC1, LAMP1, LAMP2, LBP, LCAT, LCN2, LCP1, LDB3, LDHA, LDHB, LDLR, LGALS3, LGALS3BP, LGALS7B, LIMS1, LIPC, LMAN2, LOC102723407, LPA, LPL, LRG1, LRP1, LSM4, LTBP1, LTF, LUM, LYAR, LYZ, MACROH2A1, MACROH2A2, MADCAM1, MAN1A1, MAN2A1, MAPRE2, MARCO, MASP1, MASP2, MBL2, MDH2, MDK, MEGF8, MFGE8, MGAM, MME, MMP9, MMRN1, MMRN2, MNDA, MOGS, MPIG6B, MPO, MRC1, MSN, MST1, MTHFD1, MTNR1A, MTTP, MUC1, MUC5B, MUCL1, MVP, MYADM, MYBPC1, MYCT1, MYH1, MYH2, MYH3, MYH4, MYH8, MYH9, MYL1, MYL11, MYL3, MYL6, MYO1F, N4BP2, NACA, NAGK, NAGLU, NCAM1, NCCRP1, NID1, NME1, NME3, NOP56, NOTCH2, NOTCH3, NPEPPS, NRP1, NUCB1, OIT3, OLFM1, OLFM4, ORM1, ORM2, P4HB, PARK7, PARVB, PCMT1, PCSK6, PCSK9, PCYOX1, PDCD6, PDCD6IP, PDIA3, PDIA6, PDLIM1, PEBP1, PECAM1, PF4, PF4V1, PFKL, PFKM, PFKP, PFN1, PGLYRP2, PI16, PIGR, PIP, PKHD1L1, PKM, PKP1, PLA2G7, PLEK, PLG, PLOD1, PLTP, PLXDC1, PLXDC2, PLXNB1, PM20D1, PODXL, PON1, PON3, POSTN, PPA2, PPBP, PPIA, PPIB, PPP1R3A, PRDX1, PRDX2, PRDX4, PRDX6, PRG4, PROC, PROS1, PROZ, PRPS1, PRTN3, PSAP, PSMA1, PSMA2, PSMA3, PSMA4, PSMA5, PSMA6, PSMA7, PSMB1, PSMB10, PSMB2, PSMB3, PSMB4, PSMB5, PSMB6, PSMB7, PSMB8, PSMB9, PTPN6, PTPRC, PTPRF, PTPRG, PTPRJ, PTPRZ1, PTTG1IP, PTX3, PYGB, PYGL, PYGM, PZP, QSOX1, RAB10, RAB11A, RAB14, RAB1A, RAB21, RAB5A, RAB6B, RAB7A, RAC1, RAC2, RAN, RAP1B, RAP2B, RBAK, RBP4, RELN, RHAG, RNASE4, RPL10, RPL13, RPL13A, RPL18, RPL18A, RPL21, RPL23A, RPL27, RPL27A, RPL28, RPL29, RPL3, RPL32, RPL36A, RPL4, RPL6, RPL7, RPL7A, RPL8, RPLP2, RPS10, RPS13, RPS14, RPS16, RPS18, RPS19, RPS24, RPS25, RPS27A, RPS28, RPS29, RPS4X, RPS6, RPS7, RPS8, RPS9, RSU1, S100A7, S100A8, S100A9, S100P, SAA1, SAA2, SAA4, SBSN, SCAMP2, SCN10A, SDC1, SDCBP, SELENBP1, SELENOF, SELENOP, SELL, SELP, SELPLG, SERPINA1, SERPINA10, SERPINA11, SERPINA3, SERPINA4, SERPINA5, SERPINA6, SERPINA7, SERPINB12, SERPINB3, SERPINB6, SERPINC1, SERPIND1, SERPINF1, SERPINF2, SERPING1, SERPINH1, SFTPA2, SFTPB, SH3BGRL3, SHBG, SLC1A5, SLC25A5, SLC2A1, SLC2A3, SLC44A1, SLC44A2, SLC4A1, SLPI, SMIM1, SOD1, SOD3, SPARC, SPARCL1, SPP2, SPRR2E, SRGN, SRI, SRSF1, SSC5D, ST13, STARD3NL, STEAP3, STOM, STX7, SWT1, SYK, TAGLN2, TCN1, TCP1, TENT4A, TF, TFPI, TFRC, TGFB1, TGFBI, TGM3, THBS1, THBS3, THBS4, TIMP1, TIMP3, TLN1, TMBIM1, TMED10, TMEM132C, TMSB4X, TNC, TNNC2, TNNT3, TPI1, TPM1, TPM2, TPM3, TPM4, TPP2, TSHZ2, TSPAN14, TSPAN33, TSPAN9, TTN, TTR, TTYH3, TUBA1B, TUBA3C, TUBB2B, TUBB4B, TWF2, TXN, UBE3B, UGP2, VAMP3, VASP, VAT1, VCAM1, VCAN, VCL, VCP, VIM, VNN1, VPS28, VRTN, VTN, VWF, WDR1, XPNPEP2, YWHAG, YWHAQ, YWHAZ
